Gene lists read by software from the paper's tables and supplementary files (Rummagene). Names were converted to human gene symbols, whatever the organism studied; row order is not kept.

Genes (7): ATP5PF, F2, F3, F5, F7, F8, F9
Column: pharmaceutics-14-01222.nxml--Name_of_Sample; pharmaceutics-14-01222.nxml--Wound_Dressings
Caption: dressings developed, regardless of the active substance that was incorporated into the cellulosic matrix (**Table 2**)  Mean ± standard deviation of the diameter (mm) of the zone of inhibition of wound dressings F1 to F9 against Escherichia coli (ATCC 8739) and Staphylococcus aureus (ATCC 6538)Staphylococcus aureus(ATCC 6538)F1F2F3F4F5F6F7F8F9

Paper: PMC9228207
